Paper: PMC8384175 (part 7 of 12)
Source: Rummagene, which extracts columns of genes from supplementary tables. Genes are given as human symbols even where the study used another organism, and not in the table's order.

Column: pcbi.1009224.s006.xlsx-LUSC-Unnamed_7
Caption: Selected samples and features.(XLSX)  Click here for additional data file
Genes (1917): A3GALT2 A4GNT AASDH ABCA3 ABCA6 ABCC5 ABCD1 ABHD12 ABHD17B ACAP1 ACER3 ACSBG2 ACSF2 ACTL10 ACTR3B ACTRT1 ACTRT2 ADAM32 ADAM8 ADAMTSL2 ADCY2 ADCY4 ADCY9 ADGRA2 ADGRA3 ADGRF3 ADGRG3 ADH1C ADI1 ADK ADPRM ADRB3 AFG2A AFTPH AGAP1 AGBL1 AGO3 AGR2 AHNAK AIF1L AIG1 AIM2 AKAP10 AKAP14 AKAP3 AKAP7 AKR1B10 AKR1E2 ALDH1L1 ALDH3B2 ALDH7A1 ALG11 ALG3 ALOX15B ALOXE3 ALPI ALX1 ALX4 AMMECR1L AMPD3 ANAPC11 ANGPT1 ANGPT4 ANGPTL6 ANKIB1 ANKMY2 ANKRD12 ANKRD13B ANKRD2 ANKRD22 ANKRD30B ANKRD33 ANKRD36C ANKRD45 ANKRD49 ANKRD54 ANKRD55 ANKRD60 ANKRD66 ANKZF1 ANO3 ANTKMT ANXA8L1 AOC1 AP1B1 AP2B1 AP4S1 APBB3 APCS APOLD1 AQP1 ARHGAP24 ARHGAP36 ARHGAP42 ARHGAP44 ARHGEF6 ARHGEF7 ARID1B ARL3 ARMC10 ARMC8 ARMCX2 ARPP19 ARSL ASB1 ASB10 ASB6 ATE1 ATF5 ATMIN ATP13A5 ATP1A1 ATP2A1 ATP5PD ATP5PO ATP6V0E1 ATP6V1E1 ATP6V1F ATP6V1H ATP7B ATP9A ATXN1L ATXN7L1 AURKAIP1 AZIN1 B3GALNT2 B3GALT2 B3GLCT B9D1 BAALC BAG5 BAG6 BANK1 BATF BAX BAZ2A BCAT1 BCL6B BCL9L BDH2 BEX1 BFSP2 BHLHA9 BIRC7 BKGD BLID BMP15 BOLA1 BPIFA2 BPIFA3 BPIFB3 BRINP1 BRIX1 BRMS1 BST2 BTBD3 BTG1 BTN1A1 BUB3 BUD31 BZW2 C11orf52 C12orf43 C12orf56 C12orf57 C14orf39 C16orf96 C17orf100 C18orf32 C1GALT1 C1QL4 C1QTNF1 C1QTNF6 C1orf162 C1orf198 C1orf87 C20orf202 C22orf42 C3orf22 C5AR1 C5AR2 CACNG1 CACNG3 CACNG6 CACNG8 CADPS CALR3 CAMK2G CAMTA1 CAND1 CAP2 CAPN1 CAPS CAPSL CARD10 CARD18 CARF CARS2 CARTPT CASD1 CASP14 CASR CASS4 CATSPERD CATSPERT CBLN4 CBR4 CBX1 CBX3 CCDC116 CCDC117 CCDC172 CCDC174 CCDC180 CCDC54 CCDC74A CCDC77 CCDC8 CCDC81 CCDC89 CCL11 CCL14 CCL16 CCL23 CCL4L1 CCL7 CCL8 CCNA1 CCNB3 CCNL1 CCNYL1 CCP110 CCPG1 CCR7 CCR8 CCT8 CD1B CD300A CD300E CD300LB CD300LF CD34 CD5L CD63 CD69 CD80 CD84 CD9 CDC42EP4 CDCA4 CDH26 CDH5 CDH9 CDK1 CDK17 CDK19 CDK5RAP3 CDK8 CDX1 CDX2 CDX4 CEBPB CECR2 CEMIP CEP295 CEP95 CERK CES1 CES5A CETN1 CFAP100 CFAP107 CFAP184 CFAP221 CFAP44 CFAP65 CFAP68 CFC1 CFC1B CFHR1 CFHR2 CFTR CHAD CHD3 CHFR CHODL CHRAC1 CHRNB1 CHURC1 CIAPIN1 CIDEB CIMIP4 CIPC CKS2 CLCC1 CLCN5 CLDN8 CLEC11A CLEC18A CLEC18C CLEC4M CLEC7A CLIC3 CLIC5 CLIP1 CLK1 CLK2 CLMP CLP1 CLPX CLRN1 CLTRN CLVS2 CMA1 CMC1 CMTM4 CNBD1 CNGA4 CNGB3 CNKSR1 CNN1 CNNM3 CNPY3 CNR1 CNTNAP4 CNTNAP5 CNTROB COA8 COL11A1 COL14A1 COL1A1 COL6A2 COL6A5 COL6A6 COMMD1 COMMD9 COMTD1 COQ7 COX4I2 COX7A2L COX7B2 COXFA4 CP CPAP CPED1 CPNE5 CPNE6 CPSF2 CPSF3 CPSF4 CPXM2 CPZ CRB3 CRBN CRH CRISP2 CRP CRYBB1 CSGALNACT1 CSH1 CSNK1E CSRNP2 CST1 CST4 CST5 CTDNEP1 CTDSPL CTSG CUL2 CUTA CWH43 CXorf65 CYB5R5 CYC1 CYCS CYP27C1 CYP2C9 CYP2D6 CYP2E1 CYP3A5 CYP51A1 CYSLTR1 DAG1 DAO DAPK1 DAPK3 DAZAP2 DBNDD2 DBX1 DCAF10 DCAF12L2 DCAKD DCHS2 DCP1A DCSTAMP DCUN1D5 DDR1 DDX20 DDX28 DDX42 DDX55 DEF8 DEFB104B DEFB105B DEFB106A DEFB106B DEFB110 DEFB115 DEFB116 DEFB118 DEFB123 DEFB129 DEFB132 DEFB136 DEGS1 DENND11 DEPDC4 DERA DERL1 DEXI DGCR6 DGCR6L DGKI DHRS12 DHRS2 DHX30 DHX33 DHX38 DHX9 DIPK2B DLD DLG2 DLG5 DLK2 DMKN DMRTA2 DNAAF19 DNAH1 DNAJB9 DNAJC13 DNAJC14 DNAJC18 DNAJC5B DNASE1L1 DNLZ DNMT3L DOK6 DONSON DOP1A DOP1B DPEP1 DPH5 DPPA2 DPY19L1 DRC5 DRG1 DRG2 DSG3 DTNA DTX3 DUS1L DUS2 DXO DYNC2I2 DYNLT5 DZANK1 E4F1 EARS2 ECE1 ECRG4 ECT2L EDA2R EDARADD EDEM1 EEF1AKMT3 EEF1G EEFSEC EEPD1 EFCAB3 EFTUD2 EGFL6 EGFLAM EID1 EID3 EIF2AK4 EIF3G EIF3H ELF2 ELF3 ELF5 ELFN1 ELK3 ELMO2 ELN ELOF1 EMC1 EMCN EMP2 EMX2 EN1 ENKD1 ENO1 ENPP3 ENSA ENTPD3 ENTPD5 ENTPD6 EPCAM EPG5 EPGN EPHB4 EPHX3 EPPIN EPS8L2 ERAP1 ESRP2 ESRRA ESRRG ETS1 ETV4 EVI2A EXD2 EXOC6B EXPH5 F2RL2 FAM110C FAM131A FAM131C FAM180A FAM184A FAM187A FAM194C FAM220A FAM221B FAM47C FAM78A FAM81A FANCL FATE1 FAXC FBF1 FBLL1 FBXO41 FBXW4 FCAR FCER1A FCRL2 FDXACB1 FEM1A FETUB FFAR1 FFAR2 FFAR3 FGD5 FGF2 FGF6 FGFBP1 FGR FHL1 FIBIN FIGLA FILIP1 FILIP1L FLNC FMNL1 FNIP1 FOXD4L6 FOXG1 FOXI2 FOXL1 FOXN2 FOXP2 FREY1 FRMPD4 FRS3 FSBP FSCN1 FSTL1 FUT4 FUT9 FXYD3 G0S2 GAB4 GABARAP GABRE GAGE12J GAL3ST3 GALNT17 GALNTL5 GALP GAREM2 GARIN6 GAS2L2 GAS2L3 GATA2 GATA4 GBP5 GCAT GCH1 GCM2 GFM2 GFRAL GIMAP1 GIMAP5 GIMAP7 GIMAP8 GINM1 GIP GIT1 GJA10 GJD4 GLI2 GLIPR2 GLIS1 GLMN GLMP GLRX GLYATL1 GLYATL2 GLYR1 GMCL1 GML GNB1L GNG4 GOLGA6L6 GOLGB1 GOLPH3 GORASP2 GP1BB GP5 GP6 GPATCH1 GPATCH3 GPBP1L1 GPC3 GPD2 GPHA2 GPIHBP1 GPM6B GPR142 GPR143 GPR26 GPR31 GPR32 GPR35 GPR50 GPRASP1 GPX2 GRAMD1B GRAP2 GRB7 GREM1 GRIA2 GRIA3 GRIFIN GRIK4 GRIP1 GRM8 GRPR GRSF1 GRXCR1 GSDME GSPT2 GSTM1 GSTZ1 GTF2A1L GTF2H5 GTF3C5 GUF1 GUSB GXYLT1 GXYLT2 GYG2 GYPC GYS2 H1-1 H2BW1 H2BW2 H4C6 HAPLN1 HBEGF HBP1 HBS1L HCAR1 HCAR2 HCN1 HECTD2 HEPHL1 HESX1 HEXIM1 HEXIM2 HIF1A HIGD1C HIRIP3 HK2 HLX HMGB4 HMGCL HMGN1 HMMR HNF1B HNRNPA1L2 HNRNPH3 HNRNPR HOXA2 HOXA4 HOXB5 HOXB8 HOXC4 HOXD13 HOXD8 HPSE2 HS6ST1 HSD17B11 HSD17B2 HSD17B4 HSF2BP HSF5 HSH2D HSPB6 HTR2B HYKK HYOU1 ICA1L ICAM4 ICMT IDO1 IFI16 IFNAR2 IFNL2 IFT20 IFT25 IGF1 IGF1R IGF2BP1 IGHMBP2 IGSF9 IHO1 IKBKB IKZF5 IL17A IL18BP IL1RAPL2 IL2 IL20RA IL20RB IL23R IL2RA IL6 ILK INCA1 INPP5J INTS5 IPPK IQCJ IQCK IRX1 ISL2 ITFG1 ITGA2B ITGA8 ITGB6 ITLN1 ITM2A ITPRID1 ITPRIPL1 IZUMO2 JADE1 JAK3 JAM3 JMY JPH4 JUP KALRN KBTBD4 KCNA6 KCNC2 KCND1 KCNJ1 KCNK16 KCNK18 KCNMB1 KCNN3 KCNS1 KCTD14 KCTD5 KCTD6 KCTD7 KCTD9 KDM7A KDM8 KEL KIAA0825 KIAA1191 KIAA1614 KIF11 KIF19 KIF2B KIF3A KIF5B KIR2DL3 KIR3DL2 KIZ KLC3 KLC4 KLF11 KLHL20 KLHL23 KLHL35 KLKB1 KLRK1 KMT2C KMT5A KNDC1 KPNA1 KRT13 KRT15 KRT222 KRT25 KRT40 KRT6B KRT8 KRTAP1-5 KRTAP12-1 KRTAP3-1 KRTAP5-7 LACRT LAIR2 LAMA4 LARP1 LARS1 LAX1 LBHD1 LBR LCE1F LCE2A LCE3A LCE3E LDHC LDHD LECT2 LEPROTL1 LGALS14 LGALS8 LHCGR LHFPL4 LHX2 LHX8 LILRA5 LIME1 LIMS1 LINGO3 LIPN LMO3 LMX1A LPA LRCH2 LRCOL1 LRIT1 LRPPRC LRR1 LRRC18 LRRC25 LRRC3 LRRC37A3 LRRC42 LRRC57 LRRC58 LRRC75A LRRC8E LRRIQ4 LRRTM2 LRRTM4 LSG1 LSM3 LTB4R2 LUC7L LUM LY6K LY96 LYPD2 LYPD5 LYPD6B LYRM2 MAB21L3 MAEL MAFG MAG MAGEA1 MAGEB18 MAGEB2 MAGEB3 MAGEC1 MAGEC2 MAGEC3 MAGEE2 MAGI2 MAL2 MAML2 MANSC4 MAP1LC3C MAP3K14 MAP7D2 MAPKAP1 MAPKAPK3 MARCO MARVELD2 MAST3 MC1R MCC MCHR2 MCM5 MCM8 MDGA1 MDGA2 ME3 MECR MED11 MED13 MED31 MEDAG MEGF11 MELK METTL23 METTL3 MFAP4 MGAT4C MGST1 MID1 MIEF2 MIMS1 MINDY2 MKRN2 MKRN2OS MKRN3 MKS1 MLC1 MLF2 MLPH MMP10 MMP14 MMP23B MNMIP1 MOCS1 MOS MOSMO MPZL1 MRE11 MRGPRX4 MROH2B MROH9 MRPL14 MRPL3 MRPL45 MRPL46 MRPL57 MRPL9 MRPS11 MRPS12 MRPS31 MRRF MRTO4 MS4A1 MS4A4A MS4A6E MS4A8 MSR1 MST1R MT1A MT1E MT4 MTAP MTIF3 MTPN MTRES1 MTRF1L MTRFR MTX2 MUC15 MUC16 MYCBP MYCT1 MYH1 MYH13 MYL1 MYL12A MYL6 MYL6B MYO19 MYO7A MYOZ3 MYT1 NAA40 NADSYN1 NAGK NAIF1 NASP NAT8 NATD1 NAV2 NAV3 NBEA NCAM1 NCF4 NDST4 NDUFA11 NDUFA3 NDUFAF4 NDUFB1 NECAB3 NECTIN4 NEFH NEFM NETO1 NEXMIF NEXN NFAT5 NFIB NFKBIE NID2 NIPSNAP2 NKX2-3 NKX2-4 NKX2-5 NLGN3 NLN NLRP1 NLRP10 NLRP11 NLRP12 NLRP13 NLRP4 NLRP5 NLRP6 NLRP8 NLRP9 NME5 NMT1 NMT2 NNAT NOBOX NOS1AP NOX3 NOX4 NOX5 NPBWR2 NPHS2 NPIPA8 NR2E1 NR2F6 NR3C2 NR5A2 NRDC NRIP2 NRN1L NSA2 NSMCE2 NSUN2 NTSR2 NUAK2 NUDCD2 NUDT14 NUDT6 NUP210 NUP62 NUPR2 NXNL2 NXPE4 OAZ2 OBP2A ODC1 OGFOD2 ONECUT1 OR10A3 OR10C1 OR10G2 OR10G4 OR10G7 OR10G8 OR10G9 OR10H3 OR10K1 OR10K2 OR10S1 OR10V1 OR11A1 OR11H6 OR11L1 OR12D2 OR12D3 OR13C3 OR13J1 OR14A16 OR1C1 OR1J4 OR1M1 OR1S2 OR2A14 OR2A2 OR2A25 OR2A4 OR2A5 OR2AK2 OR2AT4 OR2B11 OR2C1 OR2F1 OR2G2 OR2G3 OR2G6 OR2H1 OR2H2 OR2J2 OR2L2 OR2T1 OR2T10 OR2T29 OR2T5 OR2W1 OR2W3 OR2Z1 OR3A2 OR3A3 OR4A16 OR4C12 OR4C15 OR4C46 OR4D1 OR4D2 OR4D5 OR4D6 OR4D9 OR4E2 OR4K1 OR4K13 OR4K15 OR4K17 OR4L1 OR4P4 OR4S1 OR51B6 OR51D1 OR51F2 OR51G1 OR52B2 OR52I2 OR5A2 OR5AC2 OR5AK2 OR5AN1 OR5AP2 OR5AR1 OR5B12 OR5D13 OR5H2 OR5H6 OR5L1 OR5M3 OR5M9 OR5P3 OR5T1 OR5T2 OR5V1 OR5W2 OR6C74 OR6F1 OR6M1 OR6N1 OR6N2 OR6T1 OR6V1 OR7D4 OR8B12 OR8B3 OR8B4 OR8B8 OR8D4 OR8H2 OR8H3 OR8I2 OR8K1 OR8K3 OR8U1 OR8U3 OR9A2 OR9G4 OR9I1 OR9Q1 ORC2 OSBPL10 OTOL1 OTP P4HA3 PABPC5 PACRGL PAGE1 PAICS PAPLN PAPOLG PAQR9 PARVA PATE1 PATE2 PATL1 PAX5 PAX6 PAX7 PAX8 PAX9 PAXBP1 PCDH8 PCDHB12 PCDHGA6 PCDHGA7 PCDHGB2 PCDHGB3 PCNA PCSK1 PCYT1A PDAP1 PDCD2L PDCD6IP PDE1C PDE4B PDGFD PDIA2 PDLIM7 PDP2 PDZRN4 PEAK1 PENK PEX16 PF4 PF4V1 PFDN2 PGAM1 PGK2 PGM2 PGM5 PHB2 PHC1 PHC2 PHF13 PHF2 PHOX2A PHPT1 PHRF1 PHTF1 PHYH PI3 PIEZO2 PIGK PIGZ PIK3C2G PIK3CA PIK3CG PIN1 PIP4K2B PIWIL4 PKD1L3 PKD2L1 PKD2L2 PKNOX2 PLA2G5 PLAAT4 PLBD2 PLCG1 PLEK2 PLEKHJ1 PLP1 PLS3 PLSCR2 PLSCR5 PLVAP PLXNA4 PMEL PMPCB PNLIP PNMA3 PNMA5 PNMA8A PNRC2 POC1B POLG2 POLR1G POLR3F POMT2 POSTN POTEF POU3F3 POU3F4 POU4F2 POU6F1 PPIL3 PPM1D PPME1 PPP1R14A PPP1R15B PPP1R16B PPP1R37 PPP1R3A PPP2CA PPP2R5E PPP3CC PPP6C PPRC1 PRAC1 PRAC2 PRAG1 PRAMEF12 PRAMEF2 PRAMEF20 PRB1 PRDM13 PRELP PRG2 PRG3 PRICKLE4 PRLH PRLR PRMT5 PROCA1 PRPF19 PRPH PRR3 PRR32 PRRG3 PRRX1 PRSS16 PSMB2 PSME1 PSPC1 PTGDR PTGFRN PTP4A2 PTPN22 PTPRR PTPRU PWWP2B PYDC2 QRICH1 QSOX1 R3HDML RAB25 RAB6C RAD1 RAD17 RAD51B RALGAPB RALYL RAMAC RAPGEFL1 RASSF2 RBFOX1 RBL1 RBM12B RBM18 RBM47 RBMY1A1 RBMY1B RCC2 RCE1 RCN1 RCSD1 RDH10 RDH8 REG1A REG1B REG3G REL RELCH RETN RETNLB RETREG3 REV1 RFPL3 RGS9BP RHAG RHBDL2 RHOT1 RIMBP3 RIMOC1 RIPPLY3 RIT2 RNASE1 RNASE10 RNASE2 RNASEH2A RNASET2 RNF11 RNF114 RNF121 RNF146 RNF148 RNF166 RNF167 RNF181 RNF224 RNF31 RNF6 RNFT2 RNMT ROBO4 RP9 RPAP2 RPH3A RPL15 RPLP2 RPN1 RPP14 RPP21 RPP40 RPRD1B RPS29 RPUSD1 RRP12 RRP1B RSBN1 RTEL1 RTF1 RTF2 RTL3 RUNDC1 RUSC1 RUSF1 RXFP3 S100A1 S100A13 S100A7 S100A9 S100P S1PR3 SACS SALL3 SAP130 SARM1 SARS2 SASH3 SATL1 SAV1 SAXO1 SBSN SCG5 SCGB1D2 SCGB2A2 SCGB2B2 SCLY SCN7A SCTR SCYL2 SDSL SEC14L1 SEC16B SEC22C SEC23A SEC63 SELENBP1 SELENOI SELENOW SEMA6B SENP7 SERAC1 SERINC2 SERINC3 SERP1 SERPINA1 SERPINA10 SERPINA12 SERPINA6 SESN1 SFT2D1 SFXN5 SGCG SGIP1 SGTB SH3BP2 SH3BP5 SHC2 SHC4 SHISAL1 SHOX2 SIGLEC5 SIN3A SIPA1L1 SIX3 SIX6 SKA3 SLAMF1 SLAMF7 SLAMF8 SLC10A6 SLC12A6 SLC15A3 SLC17A3 SLC17A4 SLC24A2 SLC25A17 SLC25A39 SLC25A44 SLC26A2 SLC27A3 SLC2A4RG SLC35A1 SLC35D2 SLC35F3 SLC39A10 SLC39A12 SLC39A2 SLC43A3 SLC51A SLC5A4 SLC68A1 SLC6A13 SLC6A18 SLC6A2 SLC7A14 SLC7A3 SLC7A7 SLC8B1 SLC9C1 SLCO1B1 SLCO1B3 SLCO1C1 SLITRK4 SLITRK6 SLN SLU7 SMAD4 SMAGP SMARCA5 SMARCE1 SMCO4 SMCR8 SMIM10 SMIM17 SMLR1 SMPD1 SMPDL3B SMTNL1 SMYD2 SNF8 SNRPE SNRPF SNX14 SNX6 SNX9 SORCS1 SORCS3 SORL1 SOSTDC1 SOWAHC SOX11 SOX17 SOX18 SOX3 SPAG11B SPANXA1 SPANXB1 SPANXN4 SPANXN5 SPARC SPARCL1 SPATA12 SPATA16 SPATC1L SPATS2 SPHKAP SPINT4 SPON1 SPRYD4 SRD5A2 SRGN SRMS SRPK2 SRPRA SRR SS18L1 SS18L2 SSBP1 SSC4D SSH3 SSTR4 ST8SIA5 STAB2 STAP2 STARD7 STK17B STMN2 STRN3 STX16 STX19 SUCLG1 SUGCT SULT1C4 SUMO3 SUN5 SURF6 SVIL SWT1 SYCE1 SYT16 SYT7 SYTL1 SYTL3 SYVN1 TAC1 TACR3 TADA3 TAF3 TAF9 TAFA1 TAMALIN TAOK1 TAPT1 TARBP2 TARM1 TAS2R16 TAS2R40 TAS2R60 TAS2R9 TBC1D31 TBC1D7 TBL1XR1 TBPL2 TBR1 TBX1 TBX4 TBX5 TCAIM TCEAL6 TCF21 TCF24 TCF7L1 TCIM TCL1B TCP11L2 TEDC1 TENT4A TESC TEX15 TEX264 TEX29 TEX47 TFAM TFEC TGFB3 TGIF2LX TGIF2LY TGM3 THAP5 THAP9 THG1L THOC1 THTPA TIGD1 TIMM29 TLCD3A TLDC2 TLE1 TLR1 TLX1 TLX3 TM4SF1 TMC1 TMC2 TMED2 TMEM106C TMEM123 TMEM132C TMEM14A TMEM160 TMEM167A TMEM190 TMEM210 TMEM213 TMEM237 TMEM243 TMEM252 TMEM26 TMEM260 TMEM268 TMEM273 TMEM31 TMEM35A TMEM38B TMEM45A TMEM69 TMEM80 TMPRSS11A TMPRSS11E TMPRSS12 TMPRSS13 TMPRSS2 TMPRSS6 TNFRSF10C TNNT2 TNS3 TOMM22 TOMM7 TOP1 TOR4A TOX2 TPGS1 TPM4 TPRN TRA2A TRABD TRAPPC1 TREML2 TRH TRHR TRIM29 TRIM35 TRIM42 TRIM43 TRIM48 TRIM49D1 TRIM49D2 TRIM61 TRIM77 TRIP11 TRIT1 TRMT1L TRMT6 TRNT1 TRPC5 TRPM6 TRPM7 TRPV5 TRUB2 TSC22D4 TSEN2 TSFM TSGA10 TSGA13 TSHZ1 TSKU TSLIG3B TSPAN14 TSPAN31 TSPAN33 TSPYL5 TTC28 TTI1 TTK TTPAL TTYH1 TUBB6 TUBG1 TUBGCP3 TULP1 TUT1 TXNDC11 TXNDC9 TXNL1 TXNL4B TXNRD1 TYR UBE2D2 UBE2D3 UBE2G2 UBE2J1 UBE2M UBL3 UBN2 UBXN2A UBXN6 UCK2 UGT3A1 UNC13C UNC93A UNG UPK1A UPK1B UQCC1 UQCC3 UQCR10 UQCRC1 UROC1 USP17L1 USP17L2 USP3 USP30 USP32 USP44 USP45 USP5 USP50 UTP18 VAPA VAV1 VAX1 VCAM1 VCL VCPKMT VDAC2 VDAC3 VGLL1 VHL VILL VKORC1L1 VMAC VN1R2 VNN1 VPS26B VPS33B VSIG2 VSTM1 VSX1 VSX2 VTN VWA1 VWA3A VWA5B1 VWCE WAS WASHC5 WASL WDFY2 WDFY3 WDR37 WDR73 WFIKKN2 WIF1 WIPF1 WT1 XAGE5 XPR1 YAE1 YAF2 YAP1 YDJC YIPF2 YIPF7 YTHDF1 YTHDF3 YWHAZ ZBED2 ZBED4 ZBTB11 ZBTB21 ZBTB46 ZBTB48 ZBTB5 ZBTB7A ZBTB7B ZC3H10 ZC3H14 ZCCHC14 ZDHHC11 ZDHHC17 ZER1 ZFAND3 ZFHX2 ZFHX4 ZFP30 ZFP42 ZFP92 ZIC3 ZIC5 ZIK1 ZKSCAN8 ZMAT5 ZMYM4 ZNF132 ZNF180 ZNF195 ZNF200 ZNF250 ZNF257 ZNF277 ZNF280D ZNF285 ZNF333 ZNF385D ZNF404 ZNF407 ZNF418 ZNF444 ZNF45 ZNF454 ZNF471 ZNF486 ZNF492 ZNF518A ZNF534 ZNF556 ZNF573 ZNF578 ZNF579 ZNF582 ZNF626 ZNF667 ZNF671 ZNF677 ZNF679 ZNF705A ZNF706 ZNF710 ZNF714 ZNF728 ZNF729 ZNF764 ZNF766 ZNF774 ZNF80 ZNF814 ZNF831 ZNF839 ZNF875 ZNF90 ZNF98 ZNRF3 ZP4 ZSCAN31 ZSCAN5A ZZEF1

Column: pcbi.1009224.s006.xlsx-ACC-Unnamed_5
Caption: Selected samples and features.(XLSX)  Click here for additional data file
Genes (1947): AAMP AASDHPPT ABCB7 ABCF2 ABHD17A ABHD4 ABT1 ACACB ACIN1 ACSL3 ACSS3 ACTN4 ACTR1B ACTR5 ACTR6 ACVR2B ADAMTS7 ADAMTSL5 ADAP1 ADAT1 ADCK2 ADD1 ADGRF3 ADNP ADNP2 ADPRS AEBP2 AFG2B AGBL3 AGBL5 AGFG2 AGGF1 AGPAT3 AGTPBP1 AHI1 AHSA1 AIFM1 AIMP1 AIMP2 AIRIM AKAP10 AKAP11 AKAP9 AKR1E2 AKTIP ALDH16A1 ALDH9A1 ALDOA ALG1 ALG12 ALG13 ALKBH3 ALKBH7 AMN1 ANAPC1 ANAPC13 ANAPC16 ANAPC4 ANAPC5 ANAPC7 ANKFY1 ANKRA2 ANKRD11 ANKRD36C ANKRD42 ANKRD54 ANKS3 ANO10 ANP32A ANP32B AP2S1 AP3D1 AP4M1 AP5S1 APEX1 APH1B APOBEC3D APOF APOL2 APRT ARB2A AREL1 ARF1 ARF3 ARF5 ARFIP1 ARFRP1 ARHGEF18 ARHGEF40 ARHGEF6 ARHGEF9 ARMC10 ARMC5 ARMCX5 ARPC1A ASAH2 ASB12 ASB8 ASL ASMTL ASXL2 ATG101 ATG4D ATMIN ATN1 ATOX1 ATP11A ATP13A1 ATP5F1A ATP5F1B ATP5F1D ATP5MC2 ATP5MC3 ATP5MF ATP5MGL ATP5MK ATP5PF ATP5PO ATP6AP2 ATP6V1D ATP6V1F ATP6V1G1 ATP7A ATP9B ATRAID ATRX ATXN7L1 AUH B9D2 BAG6 BAZ1B BBIP1 BBOF1 BBS2 BBS9 BCAP31 BCAR1 BCL2L13 BCL7A BCL7B BECN1 BEND3 BICD2 BIRC6 BLOC1S4 BLOC1S5 BLTP1 BLTP2 BLTP3B BNIP2 BORCS8 BORCS8-MEF2B BPHL BPTF BRAF BRAP BRAT1 BRD1 BRD3 BRD8 BRF1 BSCL2 BSDC1 BTBD18 BTBD3 BTBD6 BTBD9 BTF3 BTF3L4 BTRC BYSL C11orf65 C11orf68 C12orf60 C12orf76 C14orf93 C15orf40 C16orf46 C16orf86 C18orf21 C19orf53 C1GALT1C1 C22orf15 C22orf23 C2orf42 C3orf49 C5orf15 C5orf24 C6orf136 C6orf62 C8orf58 C9orf72 CAAP1 CAB39 CACFD1 CACNA1H CALHM2 CALM3 CAMK2N1 CANT1 CAPN1 CAPN10 CAPNS2 CAPZA2 CARD6 CARF CASD1 CAT CATSPER2 CBLL1 CC2D1A CCAR1 CCDC102A CCDC121 CCDC126 CCDC25 CCDC30 CCDC32 CCDC6 CCDC60 CCDC8 CCDC81 CCDC90B CCDC91 CCDC93 CCDC97 CCNI CCNJ CCNY CCT8 CD59 CDC23 CDC34 CDC37 CDC42BPB CDC42SE1 CDK12 CDK5 CDK5RAP1 CDK5RAP2 CDK9 CDR2 CDV3 CEBPG CEBPZ CENPB CENPS-CORT CEP104 CEP135 CEP20 CEP44 CEP89 CFAP263 CFAP68 CFDP1 CHAC2 CHAMP1 CHCHD10 CHCHD3 CHCHD6 CHCHD7 CHD2 CHD6 CHD8 CHD9 CHERP CHIC1 CHIC2 CHMP1A CHMP2A CHMP4C CHMP7 CHPF2 CHRNG CHTOP CIAO2A CIAO3 CIBAR1 CINP CLASRP CLDN12 CLEC16A CLIP2 CLK4 CLPP CLPTM1L CLTA CLTC CMAS CMC2 CMSS1 CMTM6 CMTR2 CNEP1R1 CNGB3 CNNM4 CNOT1 CNOT12 CNOT3 CNPY2 CNTF CNTROB COA8 COG5 COG7 COMMD1 COMMD10 COMMD3 COMMD4 COMMD7 COMMD9 COP1 COPE COPG2 COPS4 COPS5 COPS7A COPS9 COQ10B COQ7 COX16 COX17 COX5A COX5B COX6B1 COX7A2 CPPED1 CR1L CRAMP1 CRBN CRCP CREB3L2 CREBBP CRK CRPPA CRTC1 CRY1 CRYL1 CRYZL1 CSDC2 CSDE1 CSNK1A1L CSNK2A1 CSNK2A2 CSNK2A3 CSNK2B CSPP1 CSTB CSTPP1 CTBP2 CTIF CTNND1 CTNS CTTN CUEDC2 CUL1 CUL4B CUL5 CUL7 CUL9 CUTC CWC27 CXXC5 CYB5D1 CYC1 CYCS CYLD CYP4V2 CYP8B1 CYREN CYSTM1 CYTH2 DAP DAPK3 DBT DCAF10 DCAF11 DCAF13 DCAF4 DCAKD DCP1B DCTPP1 DCUN1D3 DCUN1D4 DDA1 DDB1 DDR2 DDRGK1 DDX17 DDX19A DDX20 DDX3X DDX51 DDX55 DECR1 DENND1A DENND5B DERA DEXI DGCR6L DGCR8 DGKE DGKQ DHPS DHRS7B DHRSX DHX34 DHX37 DHX8 DHX9 DIABLO DIDO1 DIP2A DIS3 DLD DLK1 DLST DMAC2 DMXL1 DNAAF2 DNAAF4 DNAAF5 DNAJA3 DNAJC11 DNAJC14 DNAJC16 DNAJC17 DNAJC2 DNAJC5 DNAJC6 DNAJC9 DNALI1 DNM1L DNMBP DNTTIP1 DOHH DOP1A DPF2 DPH6 DRAP1 DROSHA DTWD1 DUSP16 DUSP18 DYM DYNC2LI1 DYNLRB2 DYNLT3 DYRK4 E2F5 EARS2 EBAG9 ECD ECE2 ECPAS ECSIT EEF1A1 EEF1B2 EEF2KMT EFCAB11 EFCAB6 EFR3A EFTUD2 EHMT1 EID2 EIF1B EIF2AK4 EIF2B1 EIF2B3 EIF3G EIF3H EIF3J EIF3K EIF3M EIF4B EIF4E EIF4ENIF1 EIF4G2 EIF4H EIF5A ELAC2 ELF1 ELOC EMC2 EMC9 ENOX2 ENPP4 ENTR1 EPB41L1 EPC1 EPHB4 EPN2 ERBIN ERCC1 ERCC2 ERGIC2 ERH ERP29 ESYT2 ETFB ETFBKMT ETNK1 EVL EXD2 EXOC4 EXOC5 EXOC7 EXOSC9 F8A3 FAAP100 FAAP24 FAH FAHD1 FAM114A2 FAM120A FAM131A FAM13A FAM13B FAM149B1 FAM156B FAM168A FAM168B FAM174C FAM185A FAM193A FAM199X FAM204A FAM219B FAM220A FAM234A FAM3C FAM43B FAM50B FAM76A FANCF FARSA FASTKD1 FASTKD3 FASTKD4 FAXDC2 FBXL12 FBXL19 FBXO21 FBXO25 FBXO38 FBXW9 FCF1 FDX1 FEZ2 FIG4 FIP1L1 FIZ1 FKBP2 FKBP3 FLYWCH1 FMO4 FNDC3A FNTA FOCAD FOXRED1 FPGT FRA10AC1 FRYL FTO FUBP3 FUS FZR1 GABARAPL2 GALNT11 GAN GAPVD1 GAR1 GAS2 GATAD1 GATAD2A GATC GCLM GCNT7 GDPGP1 GEMIN5 GEMIN8 GET1 GET3 GET4 GGA2 GGCT GHR GIGYF1 GIN1 GMEB1 GMEB2 GNA11 GNA12 GNAQ GNG10 GOLGA8N GOLGA8S GOLPH3 GOLT1B GOSR2 GPALPP1 GPD1L GPN3 GPR27 GPX4 GRB10 GRB2 GRIA3 GRIK4 GRPEL2 GRSF1 GRWD1 GSAP GSK3A GSPT1 GSS GSTK1 GSTP1 GTF2H1 GTF2H3 GTF2I GTF3C4 GTF3C5 GTPBP3 GTPBP8 GUCA1B H2AJ HACD2 HACL2 HAGH HAUS3 HAUS8 HCFC2 HDAC4 HDHD2 HDIP1 HECTD1 HELZ HENMT1 HERC4 HERPUD1 HFE HGSNAT HIF1AN HIGD1C HINT1 HIPK3 HIRIP3 HMG20A HMGN1 HMGN5 HNRNPA0 HNRNPC HNRNPCL1 HNRNPH2 HNRNPH3 HNRNPL HNRNPM HOGA1 HOOK1 HOOK3 HOXA10 HOXA13 HOXA7 HOXB2 HOXD8 HPF1 HPS5 HSBP1 HSBP1L1 HSF1 HSPA8 HSPB8 HSPBP1 HTATSF1 HUWE1 HYPK ICE1 IDH3B IER3IP1 IFT172 IFT22 IFT43 IFT52 IFT57 IFT70A IGBP1 IGF2 IK IKBKG IKZF2 IL17RA IL5 ILK ILRUN IMP3 ING3 ING4 INPP5B INTS13 INTS15 INVS IPO4 IPO5 IQCE IQCH IQCK IQSEC1 IRAK1BP1 IRAK4 ISCA1 ISCA2 ISCU ISY1-RAB43 ITCH ITFG1 ITFG2 ITGAV ITGB3BP ITM2B ITPRIPL2 JAK3 JAKMIP2 JARID2 JOSD2 KAT5 KAT8 KATNAL1 KATNB1 KBTBD2 KBTBD7 KCNRG KCTD13 KCTD18 KCTD21 KDELR1 KDM2B KDM4A KDM4B KDM5C KEAP1 KHNYN KIAA1191 KICS2 KIDINS220 KIF2A KIF3A KIF3B KIN KLC1 KLC2 KLHDC10 KLHDC9 KLHL26 KLHL27 KLHL42 KLHL7 KMT2C KMT2E KMT5B KRABD3 KRABD5 KRCC1 KRI1 KRIT1 KTI12 KXD1 L3MBTL4 LACTB LAMB2 LAMP2 LANCL1 LARGE1 LARS1 LAS1L LCMT1 LDHB LEMD2 LEO1 LGALS1 LIG3 LIG4 LIMS1 LIN37 LIN52 LLGL1 LMBRD2 LMF1 LMO2 LONP2 LRIF1 LRP3 LRP5 LRPAP1 LRPPRC LRR1 LRRC47 LRRC59 LRRC61 LRRC63 LRRC75A LRTOMT LSG1 LSM1 LSM12 LSP1 LTA4H LURAP1 LURAP1L LYRM1 LYRM9 LYSMD2 LZIC LZTS2 MACF1 MACO1 MACROH2A1 MAF1 MAGI2 MAGOHB MAGT1 MALSU1 MALT1 MAMSTR MAN2A1 MANBA MANBAL MANEAL MANSC1 MAP1LC3B MAP3K21 MAP6 MAPK1IP1L MAPK3 MAPK9 MAPKBP1 MARK2 MARK3 MARS2 MATCAP2 MAX MBOAT7 MBTPS1 MBTPS2 MCCC1 MCCC2 MCEE MCFD2 MCM3AP MCTS1 MDH1 MDH2 MDM4 MECR MED16 MED20 MED21 MED22 MEF2A MEF2C METAP2 METTL13 METTL15 METTL16 METTL17 METTL22 METTL2B METTL3 METTL4 MFAP3 MFF MGARP MGAT2 MGME1 MGST1 MGST3 MIDN MIER2 MIGA1 MIMS2 MINK1 MIPEP MIS18BP1 MKRN1 MLEC MLXIP MLYCD MOB1B MOCOS MOCS2 MORC3 MORF4L1 MORN2 MORN4 MOSPD1 MPHOSPH6 MPHOSPH8 MPPED2 MPV17 MRFAP1 MRM1 MRNIP MRPL13 MRPL17 MRPL4 MRPL45 MRPL52 MRPL53 MRPL54 MRPS12 MRPS24 MRPS26 MRPS28 MRPS30 MRPS34 MRPS35 MSH6 MSI2 MSL1 MSRB2 MTA2 MTA3 MTCH2 MTERF2 MTERF3 MTG2 MTIF3 MTLN MTMR8 MTPN MTREX MTRF1 MTRFR MTRR MTSS1 MTX2 MUSTN1 MVB12A MYCBP2 MYL6B MYL9 MYO9B MYT1 N4BP2L2 NAA10 NAA20 NADK NAE1 NAGLU NAIF1 NANP NAPEPLD NAPG NARS1 NBAS NBN NCAM1 NDFIP1 NDN NDRG3 NDST1 NDUFA5 NDUFA6 NDUFA7 NDUFAB1 NDUFAF2 NDUFAF4 NDUFC1 NDUFS1 NDUFS6 NDUFV1 NDUFV3 NECAP1 NECTIN2 NEDD8 NELFB NEURL1B NFATC3 NFE2L1 NFIC NFKB1 NFS1 NGDN NHLRC4 NIPAL3 NKRF NKTR NLN NME7 NMNAT1 NMRAL1 NMT1 NMUR1 NOA1 NOM1 NONO NOX1 NPIPB7 NPLOC4 NPRL2 NR1H2 NRF1 NSL1 NSMCE2 NSUN2 NUB1 NUBP1 NUBP2 NUCB1 NUDCD3 NUDT13 NUDT14 NUDT16L1 NUDT18 NUDT9 NUP205 NUP35 NUP37 NXT1 OCIAD2 OGFOD3 OGG1 OMA1 OPA3 OPLAH OR10AD1 ORC4 ORMDL1 OSBP OSBPL1A OSCP1 OSGEPL1 OST4 OSTC OSTF1 OXLD1 PAAF1 PABPC5 PABPN1 PACS1 PACSIN3 PAF1 PAFAH1B2 PAK1 PALB2 PAM16 PAN3 PANK2 PANK3 PAPSS1 PARL PARP11 PARPBP PBDC1 PCBP1 PCDHB13 PCED1B PCMTD2 PCNX2 PCYT1A PDAP1 PDCD6IP PDCL PDE12 PDE8A PDPK1 PDZD11 PEG3 PEMT PER3 PEX1 PEX11G PEX2 PEX5 PFKM PFN4 PGAM1 PGAM5 PGGT1B PHAF1 PHB1 PHF11 PHKA1 PHLDA3 PHLPP2 PHOSPHO2 PHTF2 PHYH PHYKPL PIAS1 PIBF1 PIGB PIGBOS1 PIGN PIGS PIH1D1 PIK3C2A PIK3C3 PIK3R3 PIN1 PIN4 PITHD1 PKD1 PKNOX1 PLAAT1 PLBD2 PLEKHF2 PLIN3 PLPP1 PLPP7 PLXDC2 PMM2 PMPCA PMPCB PMS2 PNKP PNN PNO1 PNPLA6 PNPLA8 PNRC2 POC1B POC5 POLD2 POLG POLI POLK POLR1A POLR1C POLR1F POLR2A POLR2I POLR2J3 POLR2K POLR3B POLR3E POLR3K POMT1 PON2 POP4 POP7 POR POT1 POTEE POTEI POTEJ POU2F1 PPAT PPFIBP1 PPIA PPIAL4A PPIAL4C PPIAL4G PPIB PPIF PPIG PPIP5K2 PPP1CC PPP1R13L PPP1R16A PPP1R3D PPP2R2A PPP2R2D PPP2R3C PPP2R5A PPP4R2 PPP4R3B PPP6R1 PPTC7 PRCP PRDM10 PRDM15 PREP PREPL PRKAB1 PRKACA PRKAR2B PRKRIP1 PRMT2 PRMT5 PRMT6 PRORP PROSER3 PRPF31 PRPF39 PRPS1 PRPSAP1 PRPSAP2 PRRC1 PRRC2A PRRC2B PRSS16 PRSS36 PRXL2B PSEN1 PSMA2 PSMB5 PSMC6 PSMD10 PSMD14 PSMD5 PSMD8 PSME1 PSPC1 PTBP1 PTCD1 PTCD2 PTDSS1 PTEN PTGR3 PTPA PTPN11 PTPN3 PTPN4 PTPN6 PUM1 PUS7 PVR PWWP2B PYGO1 PYM1 PYROXD1 PYURF QKI R3HCC1 R3HCC1L R3HDM4 RAB14 RAB1B RAB31 RAB35 RAB3GAP1 RAB40C RAB41 RAB4A RAB5C RAB9A RABEP1 RABGGTA RABL6 RAD17 RAD23B RAD51B RAD51D RALY RAMAC RANBP3 RAP1GDS1 RAP2C RAPGEF3 RAPGEF6 RARA RARG RARS1 RASA4B RAVER1 RBIS RBM12B RBM26 RBM28 RBM33 RBM42 RBP2 RC3H1 RC3H2 RCOR1 RDH14 RECQL REEP6 RELCH REPIN1 REX1BD RFXANK RFXAP RGL2 RGP1 RGPD6 RGPD8 RGS3 RHD RHEB RHNO1 RHOF RIBC1 RIC8A RIMOC1 RINT1 RIOK2 RLIM RMDN1 RNASE13 RNASEH2B RNASEL RNF10 RNF126 RNF128 RNF13 RNF130 RNF167 RNF185 RNF40 RNLS RNMT ROGDI RPAP1 RPEL1 RPL10 RPL13 RPL13A RPL14 RPL18 RPL23A RPL26 RPL27 RPL28 RPL29 RPL3 RPL34 RPL36AL RPL38 RPL6 RPL7 RPLP1 RPP25L RPP30 RPP38 RPRD1B RPS10 RPS11 RPS2 RPS20 RPS24 RPS27L RPSA2 RRBP1 RRN3 RRP1 RRP12 RRP9 RSBN1 RSF1 RSL1D1 RSL24D1 RSPH3 RSPRY1 RSRC2 RTCA RTCB RTL8A RTN3 RTRAF RUSF1 RUVBL2 RWDD2B S100PBP SAFB SAFB2 SAMD4B SAMD8 SARS2 SAYSD1 SBDS SBF1 SBNO2 SCAF11 SCAF4 SCAPER SCARB2 SCFD1 SCO1 SCRN1 SDC4 SDCCAG8 SDF2 SDHAF1 SDHD SDR42E2 SEC11A SEC14L1 SEC24A SECISBP2L SELENOS SELENOW SENP7 SEPHS2 SEPSECS SERAC1 SET SETD1B SETD7 SETD9 SETSIP SETX SF1 SF3A1 SFXN5 SH3BGRL SH3GL1 SH3RF3 SHFL SHLD2 SIAE SIKE1 SIN3A SIPA1L1 SIRT6 SKIC3 SLBP SLC10A5 SLC12A6 SLC12A9 SLC22A5 SLC25A13 SLC25A14 SLC25A20 SLC25A23 SLC25A28 SLC25A3 SLC25A32 SLC25A44 SLC25A46 SLC25A53 SLC25A6 SLC2A4RG SLC30A5 SLC30A6 SLC30A9 SLC31A1 SLC35A1 SLC35B2 SLC35D4 SLC38A6 SLC38A7 SLC38A9 SLC39A14 SLC39A6 SLC39A7 SLC45A4 SLC61A1 SLC71A1 SLC9A6 SLC9D1 SLX4 SMARCA2 SMARCB1 SMG1 SMG6 SMIM10 SMIM11 SMIM12 SMIM14 SMIM19 SMIM26 SMIM7 SMIM8 SMN1 SMN2 SNAP23 SND1 SNIP1 SNRNP25 SNRNP70 SNRPB2 SNRPN SNUPN SNX1 SNX13 SNX18 SNX24 SNX33 SNX4 SNX6 SNX7 SON SP100 SP2 SPATA20 SPATA32 SPATS2 SPG21 SPG7 SPHK2 SPR SPSB2 SPTAN1 SPTBN1 SPTBN2 SPTLC1 SPTY2D1 SRD5A3 SREBF2 SRP72 SRPK2 SRR SRRM2 SRSF6 SRSF9 SSBP1 SSH3 ST13 ST7 ST8SIA5 STAG2 STARD7 STK10 STK11 STK16 STK33 STK4 STRAP STRN4 STX7 STYXL1 SUGP1 SUGP2 SUMO3 SUN3 SUOX SUPT16H SUPT20H SUPT5H SUPT6H SUPV3L1 SURF4 SUSD6 SYCP3 SYNE2 SYPL1 SYS1 SYT14 SYVN1 TAB3 TADA1 TAF1 TAF4 TAF6L TAF7 TAF8 TAF9 TAMM41 TANGO6 TAOK2 TAOK3 TARS1 TAS2R42 TAS2R5 TATDN1 TAX1BP1 TBC1D1 TBC1D10A TBC1D10B TBC1D24 TBC1D9 TBC1D9B TBCB TBCK TBL2 TBL3 TCEAL8 TCEANC TCERG1 TCOF1 TECPR2 TECR TEPSIN TESK2 TEX10 TEX261 TEX264 TEX46 TFB2M TFIP11 THAP11 THAP5 THAP6 THNSL2 THOC6 THOC7 THUMPD1 TIAL1 TIMM13 TIMM21 TIMM23 TIMM44 TIMM50 TIMM9 TIMMDC1 TKT TLE1 TLE5 TLR9 TM2D1 TM2D2 TM7SF3 TM9SF4 TMBIM1 TMBIM6 TMED10 TMED3 TMED7 TMEM106B TMEM109 TMEM11 TMEM115 TMEM120B TMEM127 TMEM144 TMEM147 TMEM14B TMEM161A TMEM161B TMEM167B TMEM18 TMEM186 TMEM209 TMEM219 TMEM230 TMEM231 TMEM232 TMEM234 TMEM243 TMEM245 TMEM41A TMEM41B TMEM50A TMEM60 TMEM65 TMEM67 TMEM68 TMEM70 TMEM81 TMEM87B TMEM98 TMT1A TMUB1 TNFRSF10A TNFRSF12A TNIP1 TNPO1 TNPO2 TNRC18 TNRC6B TNS2 TOLLIP TOP6BL TOR1A TP53BP1 TPD52L2 TPK1 TPRG1L TPRKB TPST1 TPT1 TRADD TRAF2 TRERF1 TRIM37 TRIM39-RPP21 TRIP10 TRIP12 TRIP6 TRIR TRMT10B TRMT44 TRPV2 TRUB1 TSLIG2 TSPAN3 TSPAN6 TSSK6 TTBK2 TTC12 TTC23 TTC27 TTC36 TTI2 TUBGCP3 TUBGCP6 TUFM TULP4 TXLNA TXNDC11 TXNDC17 TXNL1 TYW1 TYW2 TYW3 U2AF1 U2AF2 UBA3 UBA6 UBAP1 UBAP1L UBB UBC UBE2D2 UBE2D4 UBE2E2 UBE2E3 UBE2G1 UBE2M UBE2N UBE2W UBE3C UBFD1 UBL7 UBN2 UBP1 UBQLN1 UBXN6 UCHL3 UEVLD UQCC1 UQCC4 UQCC5 UQCR11 UROD USP10 USP45 USP5 USP7 UTP11 UTP20 VAMP3 VAT1 VCF2 VCPKMT VIPAS39 VKORC1 VKORC1L1 VPS13D VPS16 VPS18 VPS26A VPS26B VPS26C VPS28 VPS29 VPS35L VPS39 VPS4B VPS51 VPS52 VRK1 VSTM4 WASHC3 WASHC5 WBP4 WDCP WDR36 WDR7 WDR83OS WDSUB1 WEE2 WHR1 WIPF2 WWOX XIAP XPA XPO4 XTBD1 YAE1 YARS2 YBEY YIF1A YIPF2 YIPF5 YIPF6 YPEL5 YY1 ZBED8L ZBTB10 ZBTB22 ZBTB3 ZBTB33 ZBTB4 ZBTB45 ZBTB49 ZBTB9 ZC3H10 ZC3H11A ZC3H12B ZC3H12C ZC3H18 ZC3H4 ZC3H7A ZC3HAV1 ZC4H2 ZCCHC14 ZCRB1 ZDHHC15 ZDHHC20 ZDHHC6 ZDHHC7 ZDHHC8 ZFHX3 ZFP14 ZFP2 ZFP64 ZFP90 ZFPL1 ZFTRAF1 ZFYVE16 ZGPAT ZIK1 ZKSCAN2 ZKSCAN3 ZKSCAN7 ZKSCAN8 ZMAT1 ZMAT2 ZNF12 ZNF135 ZNF138 ZNF140 ZNF146 ZNF160 ZNF174 ZNF181 ZNF2 ZNF20 ZNF200 ZNF213 ZNF214 ZNF22 ZNF222 ZNF223 ZNF23 ZNF235 ZNF251 ZNF256 ZNF263 ZNF268 ZNF274 ZNF28 ZNF282 ZNF283 ZNF284 ZNF302 ZNF311 ZNF316 ZNF319 ZNF322 ZNF324 ZNF326 ZNF35 ZNF354A ZNF358 ZNF383 ZNF384 ZNF396 ZNF397 ZNF417 ZNF419 ZNF433 ZNF44 ZNF440 ZNF441 ZNF446 ZNF461 ZNF48 ZNF483 ZNF484 ZNF496 ZNF500 ZNF512 ZNF518B ZNF524 ZNF526 ZNF528 ZNF529 ZNF540 ZNF544 ZNF549 ZNF550 ZNF559-ZNF177 ZNF561 ZNF562 ZNF564 ZNF565 ZNF567 ZNF573 ZNF574 ZNF579 ZNF583 ZNF584 ZNF586 ZNF587 ZNF596 ZNF599 ZNF600 ZNF605 ZNF606 ZNF611 ZNF613 ZNF622 ZNF629 ZNF646 ZNF653 ZNF654 ZNF665 ZNF668 ZNF669 ZNF671 ZNF677 ZNF678 ZNF684 ZNF688 ZNF7 ZNF704 ZNF710 ZNF746 ZNF747 ZNF749 ZNF773 ZNF777 ZNF786 ZNF791 ZNF793 ZNF799 ZNF8 ZNF800 ZNF808 ZNF814 ZNF816 ZNF835 ZNF84 ZNF844 ZNF862 ZNF865 ZNFX1 ZNG1B ZNG1E ZNHIT1 ZP3 ZRANB3 ZRSR2 ZSCAN16 ZSCAN18 ZSCAN21 ZSCAN22 ZSCAN25 ZSCAN32 ZSWIM1 ZSWIM7 ZSWIM8 ZYG11B
